Paper: PMC11405042
Source: Rummagene, which extracts columns of genes from supplementary tables. Genes are given as human symbols even where the study used another organism, and not in the table's order.

Column: jci-134-175447-s128.xlsx-Figure_7E-Unnamed_0
Genes (11): ESRRA, FOSL1, FOXE1, FOXM1, GATA4, KLF4, PITX2, PPARA, TBX5, TCF12, TCF21
